Gene lists read by software from the paper's tables and supplementary files (Rummagene). Names were converted to human gene symbols, whatever the organism studied; row order is not kept.

Genes (59): AAMP, ABT1, AGFG2, AGPAT3, ANLN, AURKA, BUB1, C8orf33, CALCOCO2, CDCA5, CHURC1, CLUH, DUSP4, FST, FTL, GLG1, GLMP, GNG10, GTPBP8, IK, IMP3, KGD4, KLC3, LDLR, LMF2, LYZL4, MAP1LC3A, MAPKAPK3, MICAL3, MIMS2, MKLN1, MRPL55, MTIF3, NCAPD2, NKTR, NUCB2, NUP93, PBK, PDE2A, PHLDA1, PLCD3, POLD1, PPM1K, RPF1, RSL24D1, SNRPG, SNTB2, SPTLC1, STK10, TBC1D10A, TELO2, TM9SF2, TOP2A, TPX2, TSN, UBAC2, VCF1, WDR37, ZNFX1
Column: peerj-07-7697-s008.xls-Sheet1-Unnamed_6
Caption: DEPs were investigated and annotated using GO terms and subjected to GO functional analysis (**Table S4**)  V/M vs V/L co-regulated proteinsSeventy proteins have been identified in both co-upregulated and co-downregulated in V/M and V/L groups  Click here for additional data file

Paper: PMC6778435
